Paper: PMC12339573
Gene lists read by software from the paper's tables and supplementary files (Rummagene). Names were converted to human gene symbols, whatever the organism studied; row order is not kept.

Column: 42000_2025_632_MOESM1_ESM.pdf-1-Unnamed_1
Genes (5): ABCC8, GCK, HNF1A, HNF4A, NEUROD1
